Paper: PMC11310353
Source: Rummagene, which extracts columns of genes from supplementary tables. Genes are given as human symbols even where the study used another organism, and not in the table's order.

Column: 41419_2024_6959_MOESM1_ESM.pdf-2-Gene
Genes (6): HEY1, NOTCH1, HES1, ACTB, HES2, ALYREF
